Paper: PMC13810358
Gene lists read by software from the paper's tables and supplementary files (Rummagene). Names were converted to human gene symbols, whatever the organism studied; row order is not kept.

Column: mmc3.xlsx-Sheet1-Unnamed_6
Genes (5): BCAP31, ENO1, GAPDH, SLC35E1, TRIM25
